Paper: PMC3230685
Source: Rummagene, which extracts columns of genes from supplementary tables. Genes are given as human symbols even where the study used another organism, and not in the table's order.

Column: v1.xml-Table_2-Gene
Genes (8): SMPX, TPRN, HSD17B4, HARS2, GPSM2, MASP1, CEACAM16, DNMT1
